Paper: PMC11782039
Gene lists read by software from the paper's tables and supplementary files (Rummagene). Names were converted to human gene symbols, whatever the organism studied; row order is not kept.

Column: fmolb-11-1494779.nxml-TABLE_5-Gene
Genes (8): CP HRG ORM2 SERPINA3 CFB SERPING1 HBB HPX

Column: fmolb-11-1494779.nxml-TABLE_7-Gene
Genes (7): TTR C4A NRAP CFB APOB F2 C4B

Column: DataSheet2.pdf-1-Unnamed_1
Genes (20): SERPING1 CFB PON1 HP F2 CP VTN SERPINA3 C4B ORM2 AHSG C3 ITIH4 ITIH2 A2M FGA C4A FGB FGG HBB
